Paper: PMC6688375
Gene lists read by software from the paper's tables and supplementary files (Rummagene). Names were converted to human gene symbols, whatever the organism studied; row order is not kept.

Column: 12890_2019_Article_906.nxml--Unnamed_0; 12890_2019_906_MOESM1_ESM.docx-4-Unnamed_0
Caption: and serum mediators between all stable and all exacerbation visits are shown in Table **3**  ROC AUC (95% CI) for sputum and serum mediators between all stable and all exacerbation visits(Stable = 187; Exacerbation = 44)IL-1αIL-1βIL-2IL-5IL-6IL-6RIL-8IL-15IL-18CXCL9CXCL10CXCL11CCL2CCL3CCL4CCL5CCL11CCL13CCL17CCL26TNFαTNF-R1TNF-R2VEGFEGFSCFST2CHTRPeriostinDDP4
Genes (22): CCL11 CCL13 CCL17 CCL2 CCL26 CCL3 CCL4 CCL5 CXCL10 CXCL11 CXCL9 EGF IL15 IL18 IL2 IL5 IL6 IL6R KITLG TNFRSF1A TNFRSF1B VEGFA

Column: 12890_2019_906_MOESM1_ESM.docx-0-Unnamed_0
Caption: platform. The lower limits of detection and quantification were reported in the Additional file **1**  Table S1. Sputum and serum mediators lower limit of detection (LLD) and lower limit of quantification (LLQ). Table S2. Clinical characteristics at children assessed either at stable visits or following admission to hospital for an acute-severe exacerbation of asthma. Table S3. Geometric mean (95% CI) sputum mediator concentrations (pg/ml) for all first stable and first exacerbation visits. Table S4. Geometric mean (95% CI) serum mediator concentrations (pg/ml) for all first stable and first exacerbation visits. Table S5. ROC area under the curve (AUC) (95% CI) for sputum and serum mediators between first stable and first exacerbation visits. (DOCX 49 kb)
Genes (29): CCL11 CCL13 CCL17 CCL2 CCL26 CCL3 CCL4 CCL5 CSF2 CXCL10 CXCL11 CXCL9 EGF IL10 IL13 IL15 IL17A IL18 IL4 IL5 IL6 IL6R IL9 KITLG NGF TNFRSF1A TNFRSF1B TSLP VEGFA

Column: 12890_2019_906_MOESM1_ESM.docx-2-Unnamed_0
Genes (21): CCL11 CCL13 CCL17 CCL2 CCL26 CCL3 CCL4 CCL5 CXCL10 CXCL11 CXCL9 EGF IL15 IL18 IL2 IL5 IL6 IL6R TNFRSF1A TNFRSF1B VEGFA

Column: 12890_2019_906_MOESM1_ESM.docx-3-Unnamed_0
Genes (15): CCL11 CCL17 CCL2 CCL26 CCL4 CXCL10 CXCL11 CXCL9 EGF IL18 IL5 KITLG TNFRSF1A TNFRSF1B VEGFA
